Gene lists read by software from the paper's tables and supplementary files (Rummagene). Names were converted to human gene symbols, whatever the organism studied; row order is not kept.

Genes (16): ACSS3, ASIC5, ASPA, EFNB2, ELOVL2, FHL2, FIGN, LYPD6B, MKLN1, NT5DC1, OTUD7A, PTPRE, RNF220, SELP, TM4SF1, TRIM59
Column: 12916_2025_4564_MOESM1_ESM.pdf-4-Gene

Genes (16): ANGPTL6, CHMP4C, DHX40, ELOVL2, GRM2, HTR2A, LDHD, LRRC2, MYH15, PAK6, PDZD2, PGAP4, SETBP1, SNED1, STXBP5, ZEB2
Column: 12916_2025_4564_MOESM1_ESM.pdf-5--

Genes (16): ADIRF, ARHGAP22, COL6A3, CYP4V2, DDO, DHX40, GRM2, LDHD, NRP1, PDGFC, PDXK, RNF170, RNF180, RPA2, TP73, VAMP2
Column: 12916_2025_4564_MOESM1_ESM.pdf-6--

Genes (17): ASPA, CNTN1, DUSP3, FAM171A2, FGF17, HLA-C, HTR2A, LDHD, LIAT1, METTL24, NRXN2, RNF180, RPLP1, RUNX1, UQCC1, ZFAND2A, ZNF875
Column: 12916_2025_4564_MOESM1_ESM.pdf-7-KIF5B

Genes (18): AHRR, CACNA1G, CMC1, GCSAML, GRM2, IL4I1, KCNAB3, MGP, NQO1, NWD1, PDE8A, PRDM16, SLC12A5, SMC1B, SOD2, STARD13, TP73, ZNF577
Column: 12916_2025_4564_MOESM1_ESM.pdf-8--

Genes (13): CCDC102B, CNTNAP2, DOC2A, HMGA1, HTR2A, IMMP2L, LHFPL4, NRG2, ROR1, RUNX1, SPACA6, TNS1, ZEB2
Column: 12916_2025_4564_MOESM1_ESM.pdf-9-PRICKLE2

Genes (14): ANKIB1, CRACDL, ELOVL2, HLA-A, HLA-DRB1, HOPX, LIMCH1, LRRFIP2, NFIC, NLRP5, PROSER2, SH2B2, TCP11L1, ZNF875
Column: 12916_2025_4564_MOESM1_ESM.pdf-10-RARG

Genes (17): DRC1, GPM6A, GSDMD, GSTP1, HSF1, IGSF11, ITGA2B, KLF14, PDLIM4, PGAP3, PTGS2, RUNX1, SYT1, TNFRSF6B, ZNF875, ZPLD1, ZYG11A
Column: 12916_2025_4564_MOESM1_ESM.pdf-11-ZP2

Genes (17): CACNA1B, CC2D2A, DHX36, DIPK1A, GRM2, HLA-DRB1, IGSF9B, KIF25, KLF11, LGR6, OSCAR, PTPRE, RUNX1, STEAP2, TESPA1, TMEM273, ZNF577
Column: 12916_2025_4564_MOESM1_ESM.pdf-12-HTR4

Genes (18): AMER3, AMOTL1, C19orf33, CADPS2, CAPZB, GNPTAB, KCNAB3, LGR6, NHLRC1, NLRC5, PDZRN4, RGL1, SENP7, SH2D1B, SLC67A1, TARS3, TRIM45, USP35
Column: 12916_2025_4564_MOESM1_ESM.pdf-13-B3GNT9

Genes (18): BAIAP2L1, BCO1, CALN1, COCH, GARIN6, IQCE, NRARP, NWD1, PLAT, PRRT1, PTPRE, RBM46, RNF180, STK32C, TBC1D9, TP73, VANGL1, ZFPM2
Column: 12916_2025_4564_MOESM1_ESM.pdf-14--

Genes (12): DDO, DNAH9, ERRFI1, FIGN, GPR62, IRS2, JCAD, L3MBTL4, PDE4C, PRKCG, TEKTL1, ZYG11A
Column: 12916_2025_4564_MOESM1_ESM.pdf-15--

Paper: PMC12781313
